Paper: PMC11960529 (part 1 of 2)
Gene lists read by software from the paper's tables and supplementary files (Rummagene). Names were converted to human gene symbols, whatever the organism studied; row order is not kept.

Column: mmc3.xlsx-Motifs_Corr_MO_Pseudobulk-factor
Genes (123): RARA, EPAS1, YY1, ZNF711, SRF, NRF1, BCL3, CEBPG, NR2F2, HNF1A, VENTX, SALL4, IRX1, JUN, HIVEP1, SOX15, TEAD4, ZFHX2, HESX1, FOXF2, ATF2, TCF12, SP3, RARB, KLF16, ISX, CUX2, LHX4, LMX1B, NPAS1, ETV1, LHX6, PAX7, NFE2, VAX1, FOXA1, GLI1, FOXO4, NANOG, ZBTB7A, EGR1, SP5, KLF5, GATA2, UNCX, HOXB1, ARNT2, ZNF713, KLF12, NR2F6, ARID3A, IRX4, SMAD3, ISL2, SOX13, EVX1, BARX2, PKNOX1, SOX11, SOX17, DMC1, PRRX1, ARID3C, HNF4A, HOXB4, PDX1, TCF7L2, HNF1B, ELF2, SP8, SOX2, LHX8, POU4F2, ZNF263, HOXB2, NKX2-3, BARX1, SMAD2, ZNF143, ONECUT2, HNF4G, SREBF1, KLF1, HOXB5, GLI2, ELK1, POU2F1, NR2F1, PBX1, FOXC1, NKX2-6, WT1, HOXA1, HDAC2, VTN, ESR1, CUX1, MEF2C, PRDM1, GATA3, MSX2, PRDM6, CREB5, EBF1, MNX1, THAP1, EP300, ONECUT1, RXRA, FOXN3, NKX3-1, CREB1, FOXA3, ZNF384, IRX3, LEF1, FOXO6, YY2, ARID3B, ZBTB16, FOXA2, GLI3, CCNT2

Column: mmc3.xlsx-Motifs_AntiCo_MO_Pseudobulk-factor
Genes (110): IRF1, FOXJ2, GATA2, FOXD1, PBX3, RREB1, ZNF317, ETV6, KLF3, HLX, LHX1, AR, ZFX, MAFF, SP6, SOX3, GBX1, ETV4, PAX3, BCLAF1, ETV2, MIXL1, KLF9, ELF4, ZBTB7A, SHOX2, HOXA2, THAP1, TCF12, FOXO1, NFKB2, SPIB, FOXO3, VAX2, IRX6, HOXB4, FOXP4, RELA, E4F1, FOXC2, ZBTB12, SOX9, HIVEP3, MXI1, ELF3, SOX18, ERG, FOXK2, LHX2, BACH1, ETS2, SOX4, GABPA, SP4, ELF1, ISL1, STAT6, TFAP4, NKX2-6, MAFK, PURA, ELK4, NFE2L2, NFKB1, MEIS1, FOXM1, RFX5, SMAD3, TBP, SPI1, SMAD4, ALX3, ZNF350, FOSL1, FLI1, FOXC1, PBX2, MSX1, MAX, MEOX1, YY1, POU6F1, IRX5, CEBPB, REL, GMEB2, KLF7, MEOX2, EP300, HOXB7, SP2, KLF4, KLF13, ZNF410, POU6F2, HOXB3, NANOG, KLF10, ETV5, KLF6, TGIF1, NPAS3, ARID5A, ZEB1, RARG, SOX10, SP1, ETS1, PRRX2, NKX2-3

Column: mmc3.xlsx-scANANSE_Influence_aCMvsvCM-factor
Genes (47): CUX2, JUN, PBX3, NRF1, BACH2, TBX18, NR2F2, PBX1, MEIS2, ZKSCAN1, KLF3, ATF2, TGIF1, IRF2, STAT1, TCF3, MEIS1, PRRX2, TCF4, CREB5, RARB, NR3C1, ZNF711, RFX3, HEY1, PPARG, GATA6, STAT3, GATA4, ETV1, SOX6, NR2F1, CUX1, CREBZF, NFYA, MEIS3, PLAG1, ESR2, AR, FOXC1, SP4, RBPJ, MXI1, TBX5, ALX1, TCF12, LHX2

Column: mmc3.xlsx-scANANSE_Influence_vCMvsaCM-factor
Genes (26): SREBF2, ELF1, ZNF24, TBX2, GLIS3, SRF, ATF6, MAFG, NKX2-6, TBX20, MEF2C, NKX2-5, ZFX, MEF2D, KLF12, PAX3, ESRRG, NFYC, ENO1, MEF2A, SMAD2, KLF7, E2F3, RFX7, HEY2, MGA

Column: mmc3.xlsx-scANANSE_Influence_EpivsAvg-factor
Genes (35): ELK4, FOXK2, FOXN3, ELF1, RFX7, FOXJ3, SALL4, ZNF121, ATF3, GRHL1, MXI1, NRF1, TFCP2, IKZF2, TCF7L2, ZNF274, GRHL2, ETV6, HES4, SOX2, PBX1, BACH2, PRDM1, KLF6, GATA3, NR1D2, E2F7, AR, CUX2, TFAP2A, POU2F1, E2F4, NR2C1, FOXN2, MAFG

Column: mmc3.xlsx-scANANSE_Influence_EndvsAvg-factor
Genes (22): STAT3, NFIB, ELF1, FOXN3, CREB5, STAT5B, KLF3, ETS1, MEF2C, KLF2, TCF4, FLI1, HEY2, ELK4, ELK3, ETV6, KLF7, ERG, SOX7, NR2C2, MAX, ETS2

Column: mmc3.xlsx-ANANSE_influence_OthervsAvg-factor
Genes (16): PITX2, GRHL2, FOXN2, HNF4A, GLIS3, ELF1, GATA3, RFX2, PRDM1, FOXN3, FOXJ3, SP3, PPARA, HNF4G, CUX2, RFX6

Column: mmc3.xlsx-RAresponsive_Gene_Sets-Gene
Genes (230): SCN7A, RPS29, IER2, SCG5, NHS, CTSB, CD200, SERPINF1, HOXA1, PHF6, MYO6, GNG2, SSR2, CUTA, ZNF503, RPL41, PDE11A, FREM1, NDFIP1, ZNF609, CHD1, PRXL2A, PXDN, COL6A1, RAB3IP, ADD3, HEBP2, RPS14, IGFBP5, H1-0, PBX3, RPL18, EIF5, HEY1, LRP1B, KHDRBS1, HOXB2, CRIP2, VWDE, MLLT3, RPL35A, GSE1, ODC1, RBMS3, NRIP1, TBX5, KDM6B, RPL13, GOLIM4, TES, FAU, MEST, ZNF260, RPL32, FOXF1, AKR1A1, TNFAIP8, KIRREL1, ATP11A, PTPRF, HAND2, MEIS2, RTN4, ANGPT1, OCLN, YAF2, GATA6, SKIL, ETV1, CCDC85C, NR2F2, TMEM50A, RGS5, NACA, PKDCC, PRKD1, TEAD1, CD47, PPP1R1A, NAP1L1, RPL7A, RPS19, CCDC50, FHL1, EGR1, RPL39, NMU, NPM1, RPS15A, ATF7IP2, SEMA6D, GPC6, CPE, CYP26A1, NCOA3, EIF3E, SERPING1, TXNRD1, DYNLT3, CFAP36, BTG2, IFI16, PABPC1, UBXN1, ZBTB20, MYLK3, PAK1, SOX11, RPL37A, TEAD2, STK26, TOB1, TRIM28, SYNE2, ENPP2, ZNF711, RPL30, TBL1X, DUSP6, TFPI, H3-3B, ELAPOR2, PRDX1, COL11A1, SHISA2, KCNJ3, VEGFC, SLC16A9, CALR, SEMA5A, ST6GAL1, COTL1, RPS27A, SBK1, POPDC1, NAALAD2, IKZF4, BASP1, TLN2, JAG1, PBX1, MZT2B, TSPYL2, HNRNPDL, IGFBP2, FLRT2, STAT1, FRMD6, DCX, BTF3, CCDC88A, ERRFI1, LAMA1, GLI3, PTGIS, PTMA, TIPARP, MOXD1, SOX4, HSP90AA1, RNF150, DHRS3, ADAMTS1, JUN, ACTG1, SHROOM3, CDH3, DACH1, FOXP1, REC8, CCND2, CYP1B1, FAT3, SINHCAF, PSD3, SEMA3A, ARL4C, FREM2, BAZ2B, GATA4, KPNA3, NR2F1, AGO1, NEDD4L, ADAMTS6, RPS4X, GPC3, KDM5B, CCAR1, YBX3, FZD4, NFKBIZ, RARB, FMNL2, ELF3, KCNT2, KANSL3, SLC35F2, SPATA13, PTN, IQGAP2, STK24, RPL10, FGF13, PDGFRA, TUBA1A, MDK, COL3A1, SFRP5, SEMA3E, H1-10, RPL37, KCNA5, LRP2, RPS7, RPL7, DDR2, RPL14, HIPK2, VAT1, FOS, NAV2, SPINT2, BST2, RPS8, ZMIZ1, TECRL, RPL34, TRAPPC1, TMEM258

Column: mmc4.xlsx-Top200LineageMarkers_EBd14-Fibroblast_SMC
Genes (196): LRP1B, DDAH1, SEMA5A, IGFBP3, NCALD, SPATS2L, APEX1, GUCY1A1, RPS25, DPYSL2, BST2, PLPP3, TBCA, NPR3, CXCL14, FNDC3A, SEMA6D, H2BC12, DIAPH2, THSD7A, H3-3B, GPC3, PDGFRB, PDE1A, IQGAP2, VEGFC, RPL19, NAALAD2, BNC1, SENP7, PHLDA1, CRYZL1, COL5A2, PXDN, HS3ST3B1, NREP, ELK3, UNC5C, LUM, SESN3, ZFHX4, PPIA, SORBS1, MYRF, EEF1D, TEAD2, FGFR2, SPRR2F, RPL7A, COL3A1, ABCA8, POSTN, TRPS1, ATP10D, SELENBP1, GUCY1B1, TSC22D1, RPS15A, RAI14, MYO1D, SERPINE2, CDON, HMGA2, RPL5, FBLN2, TUBB, CHSY1, HBD, NID1, TCEAL7, RPS6KC1, MMP2, HGF, ADAMTS5, SEMA6A, RPL9, NFIA, TLE1, RELN, TCF4, PLCE1, TGFBI, RPS3A, NEURL1B, IGFBP5, PRICKLE1, PLAGL1, HS6ST3, FHL1, CA12, DDR2, SNRPF, LHX2, HMGN2, MED28, NR1H4, RPS18, PEAK1, MLXIP, NPM1, RUNX1T1, AUTS2, LOXL1, PCDH18, ASXL3, FZD8, KANK2, COL21A1, TMSB10, DLK1, TBC1D1, RPS20, SGCD, DACT3, TSHZ2, MARCKSL1, RSPO3, TUBA1B, MICU3, RXRG, ARRB1, GPR83, CACNA2D1, TUBA1A, ADD1, FBN1, EPAS1, ZMIZ1, EPHA4, HAS2, CALM2, MFAP4, RPS7, PCDH17, TENM1, MARCKS, TLE4, GPC6, POGLUT3, PHACTR2, TGFBR3, COL1A1, RGS4, FOXF1, EDNRA, CXCL12, ANTXR1, PDGFRA, DLC1, NCAM1, LOC728392, RHOU, PCM1, VAT1L, RAD21, SNAI2, MEST, IFI16, TMSB4X, PTMA, COL1A2, SOX4, CHD8, NFIB, CADM1, ZNF557, ROBO2, CDK4, ETS1, GNG12, ADAM12, LMO4, NR2F2, PEAR1, BAZ2B, HAND2, RIMS2, DSEL, NFKBIA, DCX, RPL10, RPS8, DCN, ZEB2, STMN2, STOM, LRRC8C, EHBP1, EFNB3, PAG1, SECISBP2L, DYNC2H1, NAP1L3, PTN, BNC2, RPS12

Column: mmc4.xlsx-Top200LineageMarkers_EBd14-Atrial_CM
Genes (198): ARK2N, ISL1, MDH1, ZNF503, NES, APOBEC2, ETV1, MEIS2, SNTA1, SLC25A12, UNC80, TTN, COX6A1, TRH, PDLIM5, TNNT2, RYR2, UQCR10, LAMA2, MYH6, TMEM47, TECRL, ADPRHL1, PPM1K, SYNPO2, VAMP2, SLC8A1, MYBPC3, LRRC10, FOS, PRKAR2B, ATP2A2, NID2, TGFB2, ATP5MC1, SYNE2, SLC25A4, ATP1A2, HADHB, PITX2, NEBL, FILIP1, TRDN, SERPINI1, PPP1R1A, ZNF436, KIFAP3, CISD1, ADD3, CAMK2A, ASPH, HCN4, RASSF5, CPE, BMP5, HRC, FEZ1, PRKAG2, MAGI1, CPEB4, LPGAT1, TIPARP, COX7B, ADAMTS6, PRDX1, EPHA7, PPP1R14C, SCP2, MAP1B, ATXN1, OGA, PDGFRA, FBXO32, NRXN1, SLIT2, PBX1, NNT, PAM, PPIC, RAB3IP, MEF2C, CACNA1D, DENND5B, ZNF608, PLCB4, TSPAN2, CARMIL1, VEGFC, ESRRG, HTRA1, SHOX2, UQCRH, COX8A, RTL8C, DACH1, ACTN2, MPC1, ATP5MC3, GOT1, XPO4, TMX4, LDB3, ATP5PO, SORBS2, COX5A, JAG1, ZC2HC1A, ANGPT1, ARHGAP31, RBM24, SMYD1, MYL3, PROX1, ACTC1, MYOM1, MGST3, EGR1, TRIM55, DLAT, SEMA3A, CMYA5, CRIP2, MYL4, CNTN3, ATP5F1B, GOLIM4, KIAA0319, MGARP, ATP5F1A, PSD3, POPDC1, ALPK2, SELENOW, VWDE, HCN1, NAV2, FABP3, NDUFA12, DUSP6, PDHA1, CYCS, EPB41L3, ACADM, VDAC3, IDH3A, ABAT, DHRS9, PFKM, ZNF704, CCDC141, ATP1B1, SH3BGR, CSRP3, MITF, PPARGC1A, TBX5, FZD7, CDH2, BMP4, GPR37, ATP5PF, NEXN, TNNI1, DECR1, SMPX, COXFA4, MLLT3, PLEKHA5, NR2F2, MYH7B, RBPMS2, A2M, HIPK3, DPY19L2, MYL7, PTPRD, ABCC5, SEMA5A, ATP1B2, TNFAIP8, NDUFC1, SHISA2, ELAPOR2, FITM1, COX5B, GATA6, UNC45B, MLF1, PPP1R12B, MOXD1, PLOD2, BMP7, XPR1, SPHKAP, LPCAT4, KLHL41, CADPS2, LMO7

Column: mmc4.xlsx-Top200LineageMarkers_EBd14-Epicardial
Genes (196): ANK3, LHFPL6, GATM, CA12, DIPK2A, PKD2, KRT18, GUCY1A1, GPC4, SERPING1, RPL7, BICD1, ADAMTS5, COL6A3, GJA1, IGFBP5, TPM4, OLFML2A, DCN, RPS2, C3orf70, SULF1, AXL, TCF7L2, HMGA2, PCDH17, MYRF, LPCAT2, CSRP2, ARAP2, TMEM98, RAB31, RDH10, WT1, EEF1G, ARSJ, UCHL1, SLC7A7, SOX6, FAT4, CFI, CCDC80, PLAC1, ELAVL2, TPBG, COL5A2, S100A10, INTS6, IFITM3, SPIN4, C1orf198, MARCKS, SPARC, PPIA, PXDN, HCN4, CCND2, TNC, RUNX1T1, ACKR3, TMSB10, ITGA3, AKR1B15, PARG, CAB39L, CCN4, SNAI2, KRT8, LRP2, SULF2, COL4A1, DKK3, COL9A3, PBX3, COL21A1, EMP2, FAT3, MSRB3, NHSL1, PDPN, STK26, ITM2C, TCAF1, HEY2, PHLDB2, MYH10, BNC1, CNTN6, PLAC9, RIPOR2, TXNDC17, ELMO1, RHPN2, PARD6B, SFRP5, SBSPON, ITGA1, RSRP1, CDH3, DNAJC15, SPRR2F, COBLL1, DSC3, PHGDH, GLIPR2, OLFML3, SARAF, LAMA5, EZR, ARHGAP23, LAMC1, TMSB4X, DSC2, GAP43, AKAP12, ARPC5, NEO1, SH3GL3, GUCY1A2, EPS8, CALD1, TMEM14A, CD200, ALKAL2, SEMA3C, BNC2, ASH2L, EFNA5, HNMT, IGFBP3, MICAL2, CAMK2N1, KIRREL1, CCN2, LEPR, CRIM1, MATN2, BEX1, ANXA2, NSG1, ACTB, HMGB1, MARCHF1, MGAT4C, CASP6, RGS5, PARVA, RESF1, NXPH2, KCTD12, LUM, FHL1, PKHD1L1, COL1A2, PLXNA2, NCCRP1, TERF1, KPNA2, CTSV, PLCE1, CRLS1, FRAS1, ARHGAP6, PLS3, SCN7A, USP13, APLP1, PTMA, GLS, NECAB1, COL1A1, SPATS2L, NHERF1, RPL5, PODXL, GYG1, PXK, RHOU, NOTCH2, DPYSL3, SCG5, LRATD2, CNN3, FLRT2, PCDH20, PLA2G12A, NFIA, ENC1, RCSD1, COLEC12, DYNLL1, COL3A1, RAB11FIP1, TCEAL7, MYCN, FREM2

Column: mmc4.xlsx-Top200LineageMarkers_EBd14-AM_Cardiac_Progenitor
Genes (198): MAP1B, ETV1, JAG1, CHSY1, RPS6KA5, CFL1, FOXC1, ZNF711, CCN2, TLN2, LIX1, PSD3, PAG1, MGARP, ACTC1, KANK2, EFNA5, COL1A2, DACH1, IDH1, IGFBP7, PTN, ADAMTS6, TSC22D2, NID2, CAP2, TENM3, DNAJC15, COL4A5, EGR1, COL5A2, AKAP12, SIPA1L2, ATP1B3, FZD2, GLCCI1, DDR2, MEIS2, CTHRC1, FBXO32, MLLT3, TSHZ1, C7, CRABP2, SFRP1, CDC42EP3, IRF2BPL, PBX1, TBX5, TRH, MATN2, IER2, CPE, MDFIC, GPC3, FGFR2, RUNX1T1, TGFB2, CDK14, COL6A1, ZNF503, SH3BGRL, JUN, TMEM141, PHF6, RBMS3, ZFPM2, SLC22A17, GLI3, PTPRK, SLIT3, PDE3A, PRKAG2, DHRS9, TCF12, COL18A1, ARMCX6, MYH10, MARCKSL1, FOXP1, NFIB, ADAMTS3, NCAM1, CALD1, APP, SEMA3A, BEX3, EPS8, RABGAP1L, VCAN, SEMA5A, MYL6, NFIA, CBX6, TUBA1A, TPM1, CPNE3, UNC5C, COL6A3, ZEB2, FREM1, TRAF5, NR2F2, TMEM167A, TANC2, TECRL, ZNF770, NRXN1, MICAL2, CACNA2D1, LIMA1, IGFBP5, COL1A1, PITX2, SHOX2, USP11, FGF13, ACTN1, FHL1, ANGPT1, DENND5B, FLNA, PCDH18, ALDH3A2, ACTA2, CCDC80, PRDX1, CGNL1, SEC62, DSEL, KCNA5, ATP2B1, ACTB, XPO4, SFRP5, SPOCK1, PHLDA1, ATXN1, FLNB, GSTA4, CADM1, NFKBIZ, CCDC141, GATA4, KCNJ3, CHMP2B, ACSS3, SSBP3, KIF13A, GYG1, MLLT11, TUBA1B, CLIC4, LRRC10, SVIL, SERPINE2, PBX3, COL27A1, HEY1, PLCL2, TPM4, RAB3IP, PFKFB3, SLIT2, SERPINF1, DGKI, PKDCC, SEMA6D, PTPRD, COL3A1, LRP1B, KLHL42, SHISA2, SYNE2, FRAS1, SULF2, HAS2, ST8SIA1, SPRR2F, ZNF83, GATM, SEMA3D, DUSP6, PDLIM3, FBN1, CFL2, ZCCHC24, SESN3, COL14A1, FLRT2, TMSB4X, GATA6, TXNIP, C5orf24, CNTN3, MDK, FOS, BEX1

Column: mmc4.xlsx-Top200LineageMarkers_EBd14-Endothelial
Genes (200): CALM1, RAMP2, WWTR1, MCAM, PLVAP, PCDH17, JAK1, GBP4, FSCN1, PEAR1, KLHL5, TM4SF1, GNAI2, PLEKHG1, PRCP, AP1S2, CD81, NOTCH1, TAL1, CAV1, ETS1, TSPAN7, PMP22, RHOJ, TCIM, TFPI, INPP5D, BCAT1, TANC1, YES1, RCBTB2, PHACTR2, GRB10, RAPGEF5, TIE1, CCNY, CD93, MYCT1, MMRN2, TLNRD1, RASGRP3, ITM2A, TFPI2, IFI16, ELF4, AFAP1L1, CDH5, LAMB1, ADGRL4, SLC12A2, SASH1, GASK1B, DYSF, COL4A1, MBNL2, GNG11, PDE4B, RNASE1, PNP, KDR, KLHL3, DLC1, NPR3, USP31, RGL1, CALCRL, SPTBN1, ADAMTS9, NFIB, HDAC7, LIFR, SOX7, KLHL6, NT5E, GIMAP4, COLEC12, F2R, ARHGAP29, MYO6, PTPRB, S100A16, IFITM2, SAMSN1, ITGA5, ELK3, MIS18BP1, EFNA1, SGK1, HHEX, CDK17, RALA, JCAD, ITM2B, SOX18, NOVA2, ADGRG6, MTSS1, VIM, FAM107B, ARHGAP28, EFNB2, CD24, EMP1, ARHGDIB, TACC1, FGF23, RASGEF1B, PTPRM, LIMS1, CD34, GJA4, NRP2, CRIM1, PPP1R18, CMTM8, TMSB10, FLT1, MYH9, MYO10, PLK2, HECW2, EGFL7, IL4R, TCF4, DUSP5, FLI1, UTRN, MMRN1, TMOD2, ATG4A, APLNR, JAM3, DAB2, SH2D3C, LRRC8C, SPRY4, PLAGL1, KIT, ECSCR, ADAM12, PTPRE, STC1, VAV3, CD109, LMO2, EMCN, RB1, ADGRF5, BCL6B, CRHBP, NOL4L, SEC14L1, SCARF1, HLA-E, UBE2J1, MECOM, DOCK4, PIP4K2A, SH2B3, MAST4, LIMCH1, TGFBR2, TPM3, ROBO1, ESAM, SPIN4, RBMS2, ZEB1, ARRDC3, PMEPA1, ROCK2, CPNE2, ZFP36L2, EPB41L2, TEK, LRIG3, MARCKS, PECAM1, TIAM1, CCND1, PREX1, PLXND1, MYL12A, TM4SF18, PARP14, CAVIN1, ARHGEF12, COTL1, IVNS1ABP, MSN, ZSWIM6, SHANK3, HAPLN1, LDB2, LAMA4, ITPRID2, KLF7, RDX, COL4A2, TMEM123

Column: mmc4.xlsx-Top200LineageMarkers_EBd14-Other
Genes (190): IRS2, RPL27A, UVSSA, TERF2IP, PIM1, SPTSSA, MKNK2, ID1, MSX2, LIN28A, NEU1, ACBD3, PABPC1, SPRING1, MAN2A1, SRPRA, RAB3B, CCNG1, PSAT1, HMGA1, NAMPT, GNL3, SEC24D, MORF4L2, RANBP10, AP3D1, TAF1D, PLAAT3, COX7A2L, AJUBA, ASNS, TBX3, PTP4A1, RAP2B, TMF1, TMED2, EPRS1, ATF5, ZMAT3, TTC3, HERPUD1, KDELR2, HYOU1, AMOTL2, ANKRD1, CD24, XPOT, CHD2, BASP1, KIF1A, TRAM1, P4HB, KLF6, PAWR, MAL2, RPS27A, HSPA5, SLC20A1, IRF2BP2, VEGFA, ELP2, ATXN2L, SLC35E1, SDC4, GFPT1, ENO2, RFLNB, RRM2B, CCDC186, SESN2, BTG3, ARID3A, RPS19, TNFRSF10B, SLC19A2, DNAJB9, C1GALT1, TMEM68, SAT1, EDEM1, EIF1, RBM47, UCHL1, INPP5F, SCD, KRT19, SQSTM1, RPL18, PDCD4, GOLGA3, CDH1, CKS2, ATF3, ESRP1, MDM2, CEBPG, LITAF, SC5D, RPL14, CTSL, BAMBI, HSPA9, HSPD1, RPL38, RNMT, PRRC1, ADGRL2, PDLIM1, DLK1, MOSPD1, KRT10, IFRD1, GOLGA4, LMAN1, CNTNAP2, FTH1, GDF15, SEC24A, MTHFD2, RPL11, RPS21, TMEM33, CDKN1A, EPCAM, ARFGAP3, CEBPB, ATP6V1D, EEF2, STC2, GJA1, CREBRF, SLC3A2, SLC2A1, RHBDF1, F11R, SRP54, SH3GLB1, FTL, RPS5, HES1, RHOBTB3, SERP1, XBP1, HLA-C, AARS1, ABCA1, STT3A, TGIF1, ARID3B, GOLT1B, SLC2A3, OTX2, INSIG1, SEC31A, GULP1, SPART, KARS1, RSL1D1, GADD45A, HSP90AA1, TFRC, PIK3C2A, C1orf52, UFM1, ALCAM, TRMT112, RPL30, P4HA1, DDIT4, HHEX, RPS13, NDRG1, TSPAN13, SYF2, FN1, ARFGEF3, TPT1, MAFG, GATA3, OSTC, FLNC, TMED9, TPD52, LCP1, SDCBP, SHMT2, SNAPC1, RPS16, ID2, RPLP2

Column: mmc4.xlsx-Top200LineageMarkers_EBd14-VM_Cardiac_Progenitor
Genes (198): TGFB2, NOP10, TUBA1B, ITM2C, DOK4, H4C3, CCND2, SIPA1L2, IGDCC3, LSAMP, NBPF14, LMO4, ANTXR1, RSPRY1, CDK14, ZBED5, BMP5, AMOT, CSRP2, ACTA2, FERMT2, ACLY, FZD2, IGFBP3, PRSS23, SOX6, OTX2, VIM, PLS3, GNAI1, S100A10, CHSY1, DYNLL1, LOXL1, COL3A1, PKP2, SLC16A1, MYOF, SLC26A2, SDC2, B2M, HTRA1, SESN3, GUCY1A1, SPARC, MYLIP, NEBL, GLI3, LTBP1, SMAD6, LIX1, IFITM2, ZEB2, LRIG3, WIPF1, MAP1B, SKIDA1, RGS5, HLA-A, MYH10, ARPC5, HMGB1, BEX3, HMGA2, MMD, FAT4, PFN2, MYRF, SERPINF1, TMCO1, MFAP4, RSPO3, NCAM1, CADM1, ADAM19, RAB31, FBN1, GRIN2A, PHLDA1, MEST, RBMS3, HAND2, MAP3K1, COL6A3, NEURL1B, FRMD4B, CTHRC1, ANK3, SLC38A1, CD99, PTPN13, DDR2, SORD, SPRY2, PCDH18, ASXL3, TUBB, NIPSNAP3A, TLE4, ALAD, DPYSL3, NOTCH2, ATP2B1, CKAP4, COL1A1, TPM1, FAM114A1, S100A11, TSC22D1, UBE2N, TCAF1, KCTD12, SEMA6A, LAMB1, TMEM98, CGNL1, ZBTB8A, FHL1, PPIA, TUBA1A, COL4A1, COL4A6, PCDH7, BCAT1, CLGN, CXCL14, GSTP1, FN1, SEMA6D, GNG12, CAP2, BEX1, RGS4, ARHGAP32, TGFBR1, MYO1B, C11orf96, ERBB4, TBC1D1, MECOM, C1GALT1, CTSV, SLIT3, WNT5A, IGSF3, THSD7A, BMP2, CDK6, PTN, TCEAL9, COL4A2, TGFBR3, COL4A5, KRIT1, CHMP4B, ITGA1, OAZ2, PDE3A, COL5A2, BAMBI, CCDC34, COL18A1, SC5D, LEF1, MIMS2, PTPRD, FST, CALD1, HAS2, GULP1, VEGFC, MID1, FLRT2, COL1A2, HAND1, SUB1, RAB11FIP2, LRBA, IFITM3, VCAN, CDC42, SPON1, EVL, TXNIP, PTEN, ALDH2, VCL, PPP3CA, IGFBP7, GNG5, CXXC4, RPL23A, ZCCHC24, EIF2S2, COL5A1, GNB4, C1orf21, LGR4

Column: mmc4.xlsx-Top200LineageMarkers_EBd14-Ventricular_CM
Genes (198): RYR2, TNNT2, CKM, ANK3, SORBS2, RBM41, INTS6L, UACA, EPB41L3, NCAM1, TXNIP, ATP5PF, PCDH7, NUDT4, NID2, COX7B, A2M, GRIN2A, OGA, ALDOA, SLC20A2, MYL4, TSC22D1, FBN2, LTBP1, TTN, SLC25A4, ANKRD33B, ATP1A2, ERBB4, TRDN, LMO7, ATP5F1C, ASAP1, CTNNA3, ACTC1, IRX3, DCBLD2, ENO1, ENTREP1, FILIP1, ATP5F1B, ATP1B2, NRP1, SELENOW, STC1, PDLIM5, MYOZ2, NDRG2, COL2A1, COX5A, PFKP, RBPMS2, NIPSNAP2, CS, ACTN2, USP28, C12orf75, KDM6A, SNTA1, SLC1A3, MYL7, CPEB2, DECR1, NEXN, DOK6, ATP5F1A, GOT2, BMP2, CPEB4, SMAD9, LPCAT4, AGL, ESRRG, TSPAN7, LDHA, FHL2, XIRP1, ALPK2, MITF, LDB3, RNPC3, ABLIM1, ATP5MC1, LMO4, VCAM1, COL5A1, APOBEC2, NEBL, VDAC2, MDH2, VDAC1, PPARGC1A, PPIC, MDH1, FH, TGFB2, PIP4P2, ARHGAP42, ATP5MC3, MGST3, KLHL41, RCAN2, ANKRD36, TPI1, ZNF704, COX6C, PKIA, SMPX, PRSS23, MYH6, C11orf96, GAPDH, HAND1, ABAT, NREP, AMD1, CAPN3, UNC45B, SMAD6, PDHA1, MALT1, QKI, TSHZ2, DOK4, SH3BGR, SLC8A1, COXFA4, IGFBP7, HIPK3, COX6A1, TMOD1, FABP3, CDK6, PKM, PTEN, HSD17B12, RBM24, HMGN3, COX8A, ST3GAL1, MYL3, TRIM55, PROX1, LBH, LHFPL2, HRC, MTUS2, VCAN, NIPSNAP3A, SGPP2, CREM, CAP2, ANXA6, MSRB3, CDH2, MYH7B, GPI, KCNQ5, TSPAN2, MCC, TNNI1, SMYD1, UGP2, PKP2, CACNB2, HIGD1A, ATP1B1, ZC2HC1A, CCDC141, PPP1R3B, HAND2, CMYA5, ID2, PRELID2, COL22A1, LRATD2, DDIT4L, WNT5A, ASPH, MYBPC3, BMP7, FIGN, HSPB7, KCTD12, CISD1, RSPO3, ATP5PD, GNG5, BZW2, MYOM1, GOT1, BMPER, RBMS3, MEF2A, SC5D, PPP3CA, PPP1R3C

Column: mmc4.xlsx-Ventricular_ZNF711_KOoverCT-gene
Genes (1137): P4HA1, LMNB2, CD24, WTIP, SQLE, DGKI, ORC1, PDGFC, MAP3K9, FGD4, PDK2, C5, MYO18A, NLGN4X, SVIL, ACTA2, CBFA2T2, CGN, KIF23, MLYCD, RNPC3, RRM2, MT-CO2, TPM2, COL23A1, PTPRZ1, PRICKLE2, RPL6, ALDOC, ALDH6A1, RBP4, MYH7, SELENOP, PINK1, COL22A1, DTX4, MCM6, SLC25A4, C10orf71, PSD3, DRAXIN, THEM4, SMYD1, COL13A1, MYOCD, GVQW3, WFDC2, TFAP2B, CDON, ATP2B1, MROH7, COL14A1, SMPX, BOC, PPP1R13B, FOXN2, GSTA2, HES1, GFPT1, ARSL, TNNT2, FRMD4B, PCK1, CENPF, ADGRB2, CACNB2, NIPSNAP2, SLC20A1, ASB2, ATG16L2, PAX7, RPLP2, TRIM54, IQGAP1, TSPEAR, TUBA1C, FILIP1, AKAP12, CPS1, RPL31, HPSE2, PRLR, IGSF9B, SMAGP, LPCAT4, TTR, TMEM176B, KCNJ5, GLUL, LASP1, XPO4, HMGA2, FHL2, EBF2, SDC2, INCENP, MYO10, SURF4, PAX3, NR2F2, RPS9, ARL5B, SPTBN1, AGT, DOK4, THRB, SGO1, TNS1, PYGM, KRT8, VIL1, EMP2, CRIP2, LDLR, PLK2, TRIM55, DCN, CENPW, MACF1, SCN5A, LSAMP, CRABP1, FADS2, ENO3, QKI, CORO6, PLG, RADIL, ZFP42, SPEF2, MT-ND4L, TP63, CLDN4, FZD10, CAMSAP3, PHLDB1, MEF2C, IRS4, RBPMS2, VAT1, FBN2, LOX, OBSL1, RBPMS, BHLHE40, HS3ST3B1, SMARCD3, SERPINC1, ACTB, VWDE, SMIM8, NELL2, COL1A2, EPHB2, TCF7L1, VTN, RPL13, ATP8A1, SULF1, ABCA4, GSN, MAP3K20, SEMA5A, SCUBE1, GNG2, MLIP, GAS1, H2BC6, SDC4, MICAL2, KY, PTH1R, FGG, CLMP, LDB3, SEC14L1, MAST2, MPDZ, SPEG, SERPINH1, KCNH2, SFRP1, SPAG5, SCAPER, SLC39A9, MEIS1, LY6E, AMHR2, GADL1, VCAM1, PRTG, ROGDI, TRH, PDE4DIP, EFNB1, CST3, MSMO1, PROB1, PLCL2, INPP5F, GINS1, AMY2B, MTURN, KCNH7, RBM20, TGM2, ARHGAP42, CD3D, NDRG2, UGT8, TRANK1, CTSC, CADPS, ANK3, PCSK9, CMYA5, SIAH3, REEP6, MYPN, CFLAR, SLC12A6, CAPN6, SREK1, TPCN2, RPS19, SESN3, RAB25, APCDD1, PCYT1A, CIRBP, CBX6, TRPM3, ACLY, SLC38A4, IGSF1, SYNPO2, ARHGAP11A, GRID1, AIPL1, TBX5, MEX3D, MT-CYB, BCL11A, SH3PXD2A, TFEB, TENM3, PCOLCE, COQ8B, DLG2, MAPKBP1, SOX4, EMILIN2, TPT1, PDLIM5, APOBEC2, H2AC11, HMGCR, COLGALT2, ZFTRAF1, TRIM71, PDE6A, H2BC8, IGSF9, SRGAP1, PLCB2, ACSF2, MAP2, ACTC1, MYLK3, CDKN2B, RNF207, APOE, CPNE8, ZIC2, ADAMTSL4, MT-ND5, MYO15B, IKZF2, NRBP2, ALDH1A1, SH3RF1, GREB1L, COL21A1, TAB2, GSTA1, RPL32, CKM, MLLT6, RPL27A, IDI1, EFHD1, PNPLA3, RPL3, LPCAT1, EPHA1, MPPED2, WSB1, PAM, FAM13C, CTTNBP2, PLS3, WNK2, SHISA2, RUNX1T1, DDIT4, NMNAT3, CHST2, DACT3, ST6GAL1, LGI1, EPAS1, SLC25A12, INTS6L, PDLIM1, RIN2, SINHCAF, A1CF, ALPK3, UNC5D, PPFIA4, TBKBP1, KIF15, ANTXR2, SPRYD4, CRMP1, EGLN2, STYXL2, RPL15, PTPRF, ADSL, ITGB3, ESRP1, EPHB3, MYL3, NUP214, ANXA3, ATP2A2, H2AC4, EMB, ACP6, AHSG, TPP1, PTBP1, MTUS2, PABPC1, TOX3, OSBPL10, HPX, ESRRG, CPT1A, ACTG1, HS6ST1, FOXA2, RBP5, IRX1, SYT7, ACAD10, EYA2, UNC45B, PLXNA4, MOAP1, SLC2A3, PHKB, TUBA1A, KLHL41, AMIGO2, RASGRP3, MEF2A, DPYSL5, CDH2, H2BC9, SLC8A1, MYO3B, TPM1, TANC2, SEZ6L, ETV1, AHNAK2, EFNA5, GLI2, GLI3, ZNF827, CIT, RRBP1, DNAJC5G, PLK1, POPDC2, PLA2G4A, VAT1L, RPL7A, C11orf21, APOC3, MYBPC3, EMX2, HAND2, ZBTB20, LMOD1, PTPRD, ESPL1, SLC16A2, SLC35G1, GATA3, PPP1R3E, EFNB3, PHC2, MACROH2A1, IGFBP2, H3C13, PGM5, PLN, ZNF35, SORCS3, DPP6, ASPM, MCRIP2, SERTM2, PTPRK, KIDINS220, EEF1A2, CDCA2, PTPRE, SOX10, ETS1, COTL1, TPX2, CRABP2, TMOD1, PLEKHA6, TUBA1B, F2RL1, MSRB3, ACADM, H3C11, EEF1A1, PPM1H, BNC2, COBLL1, ZFHX4, MICAL3, STAT6, TMBIM6, PPP1R1A, DEPDC1B, LUM, LIN28A, CDX2, FBN3, PTPN13, TSPAN32, CDR2, OSBP2, KRT7, COBL, CHST13, ODC1, MGAT5, SHISA9, NCAPG, GREM1, CNTNAP2, FGA, ZIC5, RPAP2, TTC39C, PAX6, H2BC4, LMNB1, SNRPA, NR6A1, ANK2, MXRA5, H2AC14, HPGD, NHERF1, PIMREG, ALCAM, PDGFRB, RPLP0, NAV3, CALM1, SYNPO, TENM1, MDH1, RPS5, NEU1, MSS51, NIPAL2, ENC1, FERMT1, EFNB2, CPNE4, PACS2, CTNNA3, TSKU, ST14, BCAT1, TOM1L2, IGLON5, SERPINA1, KPNA2, OTX1, RPS3, MAN1A1, SOAT2, LPAR1, JUN, CCDC88C, TARBP1, LAMA2, MAPK4, NDN, MT-CO3, VSTM2L, KRABD2, RBM5, STRIP2, STX1B, RBM38, CAMK2N1, PALLD, BMPER, SPHKAP, GATA4, CCND1, FZD5, PPP1R9A, AMOTL1, LAMB3, SYTL5, CACNA1D, PACSIN1, LIX1, WIPF1, KIF5C, PCDH10, MYOM1, PLP1, LPAR3, SLC5A6, MTERF2, GJA3, AQP3, STK36, FSIP2, HCN4, TTYH1, ACOT11, ATP1B1, APOA1, CDK1, TTN, PPP1R14C, RYR2, EXTL1, ACAD9, EPM2A, MYO18B, COL26A1, NAV1, LRRC39, FJX1, HELLS, NREP, RPL10, H2AC8, JPH2, LFNG, FGFR1, HERC1, TACC2, TNNT1, CASZ1, ABCC5, CEBPA, RPL4, NECAB2, CHRDL1, CORIN, TECRL, ANKRD63, MYH7B, H2AC13, GSTM4, HMMR, COL11A1, OPLAH, HEY2, MYH6, KIF13A, HOXB3, AR, H3C7, SOX2, TSPOAP1, DGAT2, ITGB1BP2, NOS2, ARMH4, BCO2, CENPE, S100A14, TEX15, MYH14, MT-ATP6, PROX1, GNA13, RGMA, SFRP2, TRPC6, COL9A3, MARCKSL1, VCAN, FOXS1, TMEM72, RPS6KA3, WDR54, LGSN, ARRDC3, BCOR, CFAP263, MYBL2, BEX1, IQGAP2, PPP1R12B, OBSCN, PAH, NAV2, RGL1, CACNA1C, XIRP1, KCNIP2, DPF3, STOM, H2BC5, B4GALNT3, SMC4, SDC1, CLIC6, HAVCR1, AKAP6, SLC2A4, EXOC6B, AJUBA, SPINT1, ERRFI1, MARVELD2, PRICKLE1, SIPA1L1, HIPK3, LMX1B, RASGEF1A, TNR, OSR1, ZFP36L2, PRSS8, HS6ST2, MT-ND2, CD276, CALU, TICRR, KIT, NIPSNAP1, MYO5B, GPT, DGLUCY, TUBB, MYL4, HECTD4, DDX39B, LSR, ARL6IP1, TGFBR1, SORBS2, LRATD2, ZBTB37, CREM, FGFR4, C22orf39, PRDM11, WDR62, NQO1, HSPB7, DIO1, RHOU, ANKMY2, TSPAN13, RBP2, NACA, ACTN3, TNFRSF21, SLC30A8, LAMA4, KIFC1, UHRF1, PRELP, TLE1, DPP4, KLB, RBM4, TRIM63, POTEF, CARMIL1, AMPH, MT-ND4, TUBB2B, RBM24, SLC1A4, FLRT2, MOB3B, UBE2E2, PDGFB, MISFA, ANXA2, CHST9, SCD5, GOLT1B, F2, CORO2A, KLHDC3, KIF26B, TK2, LRP6, GJA4, SLC43A2, RNASEH2B, FBXO40, HKDC1, SLIT3, RXRG, SLC4A3, FOXM1, FAM217B, GPC3, MAL2, NR2F1, KNL1, MAP1A, ORM1, BLM, ADAM19, PKP2, MAP7, TMPRSS6, GPX8, HERC2, ARHGAP31, HLA-B, CDHR3, ANGPTL3, HMGA1, CCDC141, APOA2, DTL, H2BC10, TOP2A, TRPM4, GARNL3, ACTN1, LMO7, SH3TC2, COL18A1, RCAN2, GABBR1, GJA1, CERS5, MPZ, FSD2, MTR, ZNF436, CDK18, LIN28B, RHOB, KIRREL1, NEK9, HLA-C, CIP2A, LMAN1, NDC1, THBS4, CYP1B1, MSR1, CA4, RHOQ, AFAP1L1, ENPP2, RPS6, H1-4, MITF, ARRDC4, ACD, AKR1B1, CCNA2, TNS3, PYGB, LIPC, ADPRHL1, STC1, LOXL1, PHF21A, BUB1B, FGB, NRP1, CCN1, SBK1, MAN2A1, TNC, HACD2, ID1, WDFY1, MT-ND3, CACNA1G, PLEKHG6, ARHGAP1, CDCA8, FOXG1, SALL4, DRC8, MTHFR, FAM171B, NIPSNAP3B, MARCKS, CELSR1, SACK1D, TMED9, MAML2, CDC20, FST, GREP1, AMOT, RBFOX1, NRG2, SOX6, EPB41L3, TKT, ENTREP1, PGAM2, KIF20A, PDGFD, SIPA1L2, COL4A4, SCD, AFP, ANPEP, SMTNL2, VIM, ADAMTS20, ARHGAP26, TANC1, IL32, TRDN, MGST1, RPS27A, LTBP1, ZFPM2, PITX2, ADAM11, SEZ6L2, H3C10, HHLA2, ASGR2, FDPS, MAN2A2, MCM10, MYL9, FOXP1, C14orf132, FREM2, BMP5, TBX20, HJURP, SELENOW, SYNE1, H2AX, MT-ND6, ERBB3, CASP7, PPP1R3B, SIX3, KANK4, ATP1B2, CDKN1C, CFAP70, FBLN1, H1-5, KDELR2, LRRFIP1, PDK1, MKI67, RNF150, KLHL4, LPGAT1, XPNPEP2, TMSB4X, TPM4, ETNK2, STUM, PCDH18, TRAM1, TCEA3, CLDN3, JCAD, ERLIN1, OAF, ALPK2, ABLIM1, DMD, GIPR, CACHD1, H2BC12, C1orf115, NEBL, RPSA, UGT2B4, CRB1, FDFT1, PIEZO2, RCC2, SPINK5, GLDC, ARHGEF19, CCDC69, LHFPL2, CNN3, NEXN, FXYD6, SRL, MSI1, RCSD1, TMEM163, EYA1, DCAF6, PCDH8, RASD1, FMNL2, H2AC12, LYPD1, UGDH, IDH1, PPM1E, SNTA1, ITPR1, PARVB, CCNB1, CAPN13, CDH1, SLCO4C1, DYSF, AFF2, TPBG, FNBP1L, BCORL1, UPF3A, H2AZ1, USP2, BNIP3L, H4C9, H3C2, KEL, PRKCD, CDC50A, COPS2, DKK3, KDM6A, CLHC1, PRR11, IGF2, ERBB4, GCNT1, FGF18, NFIC, PRKAG2, LHX5, BMAL1, C3orf62, TMX4, CAMK2A, NTN1, LUC7L3, APBB2, SLC27A6, PTBP3, CADM1, ASPNAT, KITLG, OGT, PTGIS, SEPTIN11, RILPL1, CGNL1, APOA4, CAND2, GXYLT2, TNNI1, CLDN2, KAT6B, CREB3L3, MYL7, ACTN2, OTX2, STARD10, EPHX1, GATA6, IRX4, ZWILCH, ERBB2, EMILIN1, ASF1B, CALD1, TLE4, AKR1D1, SHROOM3, NID2, RCN3, NCAM1, MADD, VGLL3, HRC, NPC1L1, CYP27A1, FREM1, GPC4, TGIF1, SH3RF2, SLC30A3, FBXO32, LRRN1, CAP2, LRRC10, GTSE1, ITSN2, MATN2, EDN1, RDH13, RPS23, KIF4A, EPS8, MT-ND1, UBE2C, FBH1, NKAIN4, PLEKHA5, ECHDC2, FAM78A, ANGPT1, ST6GAL2, ARL4C, SCARA3, FMOD, GOLGA8A, MAT1A, LAPTM4A, ACACB, MT-CO1, KIF11, FLNA, LNPK, IQGAP3, MB, WDFY3, ACAT2, FZD7, TACC3, SNRNP70, NOD1, TCN2, PRDM16, MICAL1, PDE1B, SHANK2, MYORG, MPZL2, SERP1, P4HB, PLCH1, NOTCH3, FLRT3, DMWD, TBC1D4, CPNE5, SSR1, EFEMP1, H3C8, SPRING1, RAB11FIP4, CYP11A1, DDR2, CLDN1, SPINT2, MID1IP1, PPAT, HCN1, G0S2, NKX2-5, VGLL2, COL3A1, MMP15, HSP90AA1, MAT2A, SNAI2, WDHD1, FOXD3, DLGAP5, COL16A1, RPS14, CCDC9B, GUCY1A2, DCP2, TF, FHOD3, PFKM, EPPK1, CXADR, SSH1, KLF6, ABRACL, ENOSF1, ABCC4, SSH2, RASSF5, RIMS1, SOX11, CCND2, ZNF785, MEIS2, VASH2, DHCR7, SLC22A7, SFRP5, KCNQ5, ASGR1, B4GALT1, WBP1, SLC17A9, STIL, TSHZ2, PALM2AKAP2, UBR4
